Gene lists read by software from the paper's tables and supplementary files (Rummagene). Names were converted to human gene symbols, whatever the organism studied; row order is not kept.

Genes (439): SLC25A31, SCLY, ACVRL1, AKR1C2, FADS1, SUSD6, SERTAD3, ABRAXAS1, GAB1, ZNF257, SHTN1, TIMELESS, LAMC1, SLC10A7, TAFA1, NIPA1, GRIA4, TRIB2, ERBB4, SLC39A8, ZNF705D, GCFC2, UNC5C, SHISA7, PAFAH1B2, GTF2B, LRRC58, NAA40, CDH19, TPMT, RNF114, DOK6, LCLAT1, COX7A2L, PANX1, TAL1, SMIM17, MAFB, BCKDHB, SHOX, RXFP2, TIAL1, LPP, SLC4A8, HMGXB4, ZCCHC18, RETREG1, CAMK1, NCBP3, TMEM167A, DTYMK, CA8, NTNG1, KLHL4, RBM33, SUPT16H, RUNX1, COL21A1, SLMAP, SLC4A5, GPR135, MAN2A1, NEK11, OR51E1, ANKZF1, GANC, EML4, NAB1, NAT10, SOAT1, BOD1L1, LTB4R, FNBP1L, HSPB3, ROPN1B, ANKRD44, ARNT, TMEM9B, TRPM1, SLC71A1, DPYSL3, CD226, ANKRD7, GNA14, PTEN, HTR1F, PRKDC, LRRC15, STRA6, SPTSSA, KIAA1549L, EIF3J, SRD5A3, HAPLN1, SMAP1, ZNF705A, PTH2R, SLC49A4, FBXL16, NIPAL1, ZNF334, CLCN5, PLA2R1, TAF8, IFT54, VHLL, SKP2, FKBP7, CREBBP, TRNT1, MAN2B2, IRAG1, GDNF, RIMKLB, NUFIP2, SNTB2, SEMA3C, SENP7, ITGA1, DSG1, IARS1, CCSER1, HS2ST1, DPYSL2, ZFP3, FAM135A, NDUFS2, PCDH7, TECPR2, EYS, ALDH18A1, MTFR1L, SNX5, MTCL3, SOD1, NR2E1, LHX2, SAMD12, ZBTB43, STMN1, UBALD2, MTMR9, RAB32, DNMBP, RANBP6, CBLN4, HSP90AA1, CEP97, UBE2H, TXNDC5, ATG2B, PRP4K, TM4SF18, GRPEL1, FMR1, TPH2, SELE, UVRAG, SGK1, PHLDB2, STAT5A, KHDRBS1, TIGIT, WNT5A, PDPK1, ITPRIP, MICU3, IL6R, IPMK, ADD3, TRA2B, TCAF1, PRKACB, NETO1, YOD1, SLC39A9, B3GALNT2, MB21D2, TSPYL1, PSMD12, GGCX, CCNC, SREK1, TRIM13, IMP4, F2RL2, MSN, MOB3B, SREK1IP1, ST13, NAMPT, ALDH8A1, NSD2, TMEM9, DCC, MINDY3, SLC33A1, AQP9, SNX3, DSE, TSPYL6, GAB3, DDX19B, MAML3, MCTP1, PITHD1, GTF2A1, PINLYP, UBN2, GRIK4, DIO2, SLAIN2, MAP3K20, NPY5R, TBC1D12, TLNRD1, ATP6V1G3, MARK1, GHITM, CBLL1, TNFRSF9, MAP3K1, COX17, TOR3A, SH3GL2, PTAFR, ERBIN, ZNF337, PCDH15, KMO, ROCK2, ZFYVE28, SPA17, METTL9, DDHD2, ETFRF1, JPT2, ZNF326, CALCB, TRPC5OS, EMB, TMEM170A, UBAC2, KCTD6, CRYZL1, COPS3, TM9SF3, HAPSTR1, GFPT1, TNFSF15, MYO5B, KCTD9, UEVLD, GALC, BLNK, USP4, ATP6V0A2, STIM1, ABCG1, ITGA9, SPTA1, C10orf67, CDK7, ACVR1, EXOC5, ZSCAN16, UBE2W, PPARGC1A, VEGFA, PCGF5, PAM, KLF3, ST7L, GLYATL1, GABRP, TBX18, SPINK14, TMEM35A, KCNS1, GABRA2, XAF1, ARIH2, CDNF, ZNF407, MORC1, PTCHD4, RPRD1A, CEP44, ZNF436, RPS6KA3, EGFR, SGIP1, RREB1, TRNAU1AP, STXBP5L, C6orf132, MATN2, CHST9, FBXO33, PAMR1, INSIG1, SEL1L, HECTD2, NRXN1, WNT16, PSEN1, TXNDC8, AGO1, LRRC4, RNF217, PCNX1, CYP7A1, ENTPD7, SOD2, SLC38A2, SLC6A14, NUP50, ATXN2, RGS19, CLEC2D, ZNF706, KCNMA1, C1orf116, DARS2, MGP, COMMD10, TENT4B, ZSCAN29, UTP14C, CYLD, PTCHD1, DENND1B, SLC30A4, LYVE1, ADAMTS3, DDX21, ENAH, CBX5, SUCNR1, GRK3, RRP15, FXN, PPM1D, ZCWPW1, HOXA9, ZNF695, LUZP2, COBLL1, LAMA4, RBM5, MCTS1, ONECUT2, TTC33, ZFYVE9, KCNH8, FRAS1, PHRF1, SLC30A9, RBM41, KIAA0825, SLC25A46, STOX2, SNTG1, BEND2, CHD5, GIMAP1, KDM7A, UQCRB, NAPG, WDR47, SLC16A1, INO80D, WIPF2, GABRB2, DSG2, HOOK1, NEU3, TSPYL4, NUDT21, QKI, ARL4A, UNC5D, ZNF391, GABRR1, RNF214, SEC23B, TUSC3, GIPC2, COG2, LDLRAD4, P2RY12, NKX2-8, CCT4, AFAP1, CDO1, ZNF778, DLC1, CCSER2, MGAT3, SLITRK5, MCEMP1, SNX10, RAB27A, ILDR2, ENOSF1, CDKN1B, BTRC, PPP1R12B, ANKRD46, CAMK4, TRIM71, URM1, SNX21, RNF139, AP3M1, CD46, LMLN, HCAR1, PHC3, FOXL2, ZIM3, KIAA0408, HS3ST3B1, MAP3K7CL, CCDC85A, B3GAT2, HMGCR, EFHD2, PPP4R3B, CARD8, HINT3, BMPR1A, KIAA1671, ROPN1, CDK6, DNAJC21, RSPH4A, MTCP1, ENPEP
Column: Table1.XLSX-miR141_target-Unnamed_4
Caption: Click here for additional data file

Genes (469): KIF6, MYO5B, PGAP4, PDCD4, USP15, B3GAT2, VSNL1, MCMDC2, ABCD3, PRR5L, SC5D, STK40, PITX2, MAST4, OLR1, SOCS6, ANKRD37, MTPN, ARHGAP32, ITIH5, ZNF217, EPHA4, TNPO1, CLTRN, SYT15, SOS2, DNAJB9, HSD17B4, CREBRF, RASA1, FBXO46, SLC8A3, KLF6, SLC22A15, ATP2B4, SKP2, ZNF35, PRPF39, DCAF7, GCLM, CLIC2, CADM2, CTSC, SPRY1, ACVR2A, TC2N, SLC5A7, ZBTB41, ANKS1B, ST6GAL1, EDIL3, FGF1, LANCL1, NRXN3, REPS1, DSC2, FDX1, GCNT2, STK38L, MBNL3, C8orf44-SGK3, PCBP1, LILRB4, ARHGAP24, LCOR, CRTAM, SOX5, CPNE4, STRN, LIFR, PDHA1, KCNJ10, RASSF8, STK3, PRICKLE2, LEMD3, MXD3, PLEKHA1, RSAD2, ANGPTL5, GIMAP1-GIMAP5, SLC16A10, GTPBP10, RASSF6, GAB1, APAF1, BBS12, MKNK2, EHD1, S100A10, FGD4, PIK3R1, LAMA4, PHF6, GATAD2B, NEGR1, PREX2, EIF2S1, ROBO2, CHIC1, NEK11, CA1, LTV1, PCGF5, ULBP3, GID4, STAT3, C17orf75, GPRASP2, RP2, ACVR1C, ING3, SPDYA, CERS5, ZGRF1, PIGG, PPARA, IGF2BP3, C5orf58, KIAA0825, NPPB, ATP11B, NFIB, KHDC1L, CSRNP3, SP100, COL4A1, HNMT, DENND1B, CASKIN1, PDLIM5, GLDN, GIMAP5, WWP1, CPEB3, FXR1, TMEM170A, TRIP11, ZSWIM6, GP9, APH1B, PGM1, RASEF, DLGAP1, VCL, TET1, ITCH, RETSAT, CD1A, ST8SIA3, JAG1, ZNF367, SLC35F5, ALDH1A1, HNRNPK, DDX55, YAP1, PURB, ARMCX1, KLHL42, TGFB2, CALN1, RMND5A, ST3GAL6, PTPN4, ADGRG2, KRIT1, ZNF704, FAM13A, RBM17, HGF, G2E3, GPR34, CCL1, CDC25A, PLAA, MBLAC2, TENT5A, CTR9, CCL20, C7, RBPJ, HSD17B7, SUV39H2, SAMD8, ADGRE5, RASA2, AMER1, CNBP, SLC2A4RG, IRAK1BP1, CENPQ, TFDP1, RAD51AP1, MPRIP, LRRC57, PRP4K, PAG1, ZDHHC17, ZXDA, PTPN20, PM20D2, LATS1, TBL1XR1, RNF103, PRKCE, IPO11, DAG1, CD69, SKI, RNF32, MAN1A2, NCAPG, CEP97, LANCL3, SUZ12, MIA3, NTRK2, PDZD8, MAP3K2, LRRIQ3, SRL, IL6R, RAPGEF6, MINDY2, TAGAP, KLF12, MED21, MTMR12, GLCCI1, PCSK6, AKAP12, MAP10, CRYBG2, EFNA1, ATXN10, TPRG1L, FGF18, CLDN8, MAPRE1, PID1, SLC17A5, RNF180, POLR3B, BRCC3, GPC4, TNRC6B, NFIA, MAP2K3, IQCH, RTN4, SOX7, KDM1B, CDH7, BEST3, SOCS5, ANKRD46, KCTD18, SLC7A6, BMPR2, RAB11A, VASH2, FAM20B, LCORL, THRB, HIC2, FAM3C, ASF1A, PRRC1, LZTFL1, SMARCD1, ZCCHC3, PLAG1, ARL1, SEPTIN10, AKAP6, NIPAL1, MATN2, PRDM11, RASGRP1, RASAL2, ZNF326, HNRNPU, DLX2, PPP1R3A, RTKN2, TAF5, ELF2, SCML2, SGO1, PHF14, TMEM163, GRM1, NKIRAS1, ZNF680, WWC2, ARHGEF7, FBXO11, CFAP300, FAM177B, NR2C2, SLC9A6, UBE2D3, INPP4A, DDAH1, TGFBI, SACM1L, MEI4, CASTOR1, DUSP8, PGRMC2, SAMD9, FANCC, SPAG11B, PCBP2, ZNF576, GNAQ, GPATCH2L, BCL11A, SOWAHC, LYRM7, LUM, UBE2D1, CATSPERE, MALT1, GALNT12, UBR3, LIX1L, MAP3K1, ARFRP1, PELI1, ALX4, RNF2, AKIRIN1, NCOA2, GRAMD2B, XKR6, SCRN1, NSL1, TNFAIP3, MBNL1, ZFP36L2, DEPDC4, FRS2, E2F3, SMURF2, MSH2, KLF3, PTPRG, ABCA1, ZNF527, CFL2, ZNF728, EXTL2, SCN8A, SGK3, NOP14, KIN, BTG2, PPP1R3D, SATB1, ATF7IP, PRMT9, STAG2, ANXA1, PIKFYVE, SLC30A10, SEZ6L, PBRM1, CLIP4, FKBP14, GLIS2, TLR4, TBX2, PAIP2B, SMAD7, ATRNL1, RBMS3, GABRB2, ARMCX5-GPRASP2, FANCM, CBX4, AGO4, TIAM1, NIPAL2, RECK, ADAMTS3, CLIC5, ZNF99, RAB6D, BNC2, FBXO28, SPRY2, PLP1, JPH1, IST1, BAHD1, DIRAS2, KHDC1, YOD1, ZNF592, UNC80, KDM7A, TIMP3, PAN3, OLFM3, MSX1, LGR6, N4BP2L1, ITGB8, FRMD3, PPP1R3B, KBTBD6, ESYT2, CNOT6, CDK2AP1, SPON1, KLF5, ADNP, EML6, OSR1, EPM2A, DIPK2A, AMBN, POM121, ZNF200, KLHL15, FMN1, COX15, BCL11B, PDAP1, BMP3, DNM1L, ALX1, TMED10, CUX1, RALGPS2, TAT, THPO, MEF2C, HAX1, SPEF2, CALCB, TRAPPC8, INTS6, EPM2AIP1, ELOVL7, HIPK3, FASTKD2, TESK2, MATR3, SESN1, NTF3, BBIP1, CETN1, PDZD2, NFAT5, FASLG, FOXO3, LPA, CCDC121, GAPT, BCL7A, ZNF805, IL12A, AIF1L, SETD9, NAA50, RIPOR2
Column: Table1.XLSX-miR21_Traget-Unnamed_4
Caption: Click here for additional data file

Genes (409): OSR2, EPC2, SPMIP1, ZBTB2, FUT4, POPDC2, SAMD14, XPO7, C14orf132, IFI27, CCDC43, FLT3LG, AAK1, WFDC3, DNAJC14, KSR1, MLLT10, CNTNAP4, PDE1C, U2SURP, DCLRE1B, ADCY6, CDHR1, USP2, PPP1R16B, OBI1, GPR26, DCAF11, NSMF, POU2F2, APBA1, NECTIN1, NEUROD1, SLC23A2, LDLRAD2, NLN, SMAGP, TMEM132D, OSBPL6, TPCN1, ARPC4-TTLL3, NRP2, GAD1, FGD5, TEX19, CDCP2, KCNA7, VHL, PHETA2, CUX1, PHC2, STRA6, PRDM7, FIGNL2, NFAM1, NKIRAS2, HBS1L, TRMT9B, L1CAM, ADAM19, RHOF, POLR3H, TRABD2B, GNAZ, PTPN2, POM121, FBXL19, HS6ST2, HMGXB3, MEIS2, SLC13A3, PANK2, DDR1, TGFBR1, CAT, PTGIR, ZNF436, CRADD, SV2A, P2RY8, KIF1A, TBC1D24, TBX2, MYO1E, RPP14, PRR23A, NEURL1B, THSD7B, ANKRD6, DCT, DRD1, SNPH, ADGRL1, PCSK4, ADCY1, PROX1, NACC2, MAP3K9, VAV2, ZNF385C, SNTB2, BTBD9, AS3MT, MINK1, ZNF589, RGS6, ZNF500, NUP210L, SLC25A6, ZNF652, FNDC10, RALA, SPSB1, CDC42EP4, MS4A15, KLF16, TLN2, MAP3K14, CORO2B, CA5B, GDAP2, IGF2BP1, KCNC1, FNDC4, SBF1, GPR55, URB1, GTF3C4, IL17REL, TRERF1, CRIM1, CELSR2, RBMS2, RACGAP1, SEMA7A, HYCC1, FXR2, PHC3, ZSCAN22, MYRIP, HRH1, MAP2K7, RAD54L2, MDGA1, AQP9, FADS6, OTUD4, SLX4IP, POLDIP3, LSP1, TXLNA, HR, MRPL43, TFCP2L1, ENTPD4, CSNK2A1, DYNC2I1, TRIM66, CDS1, ANKS1A, RIMS4, THRAP3, KRT83, RPTN, FHIP2B, GJB4, EIF4A1, CCDC157, ZMYM4, CLMN, TSPOAP1, FAM53B, UAP1L1, RPS6KB1, GALNT13, PGLYRP4, INO80, MTCL2, LZTS2, RNF144B, TRAF3, MMP19, RAB37, GRHL1, MNT, ZNF37A, GOLGA2, PDE6D, KCNE4, XYLT1, PRKCA, ELOVL7, B4GALT2, JADE2, MSI1, CDC42BPG, DESI1, HOXC4, PNKD, MCTS1, DOLPP1, CSPG4, N4BP3, CPLX2, TREM1, RBFA, RAF1, RNF44, BCL2L2-PABPN1, GNA11, ATF7, ANO6, CCDC85C, TBX18, LOXHD1, DHTKD1, C8orf82, RECQL5, SREBF2, C2CD4C, SLC6A8, ZNF721, ATXN7L3, GNB5, PABPN1, CABP7, RHOBTB2, SLC5A1, HDAC5, SMARCD1, GUCY1A1, CELF6, SLC9A1, ABCC4, ARFRP1, CPSF2, ZNF268, PFKL, SOCS1, EPOP, TRIM9, ZBTB39, SYBU, USH1G, SOD2, C17orf58, CD300LG, MAFG, TBC1D10B, CXCL9, TMEM184A, OTUB2, EFHC1, BSN, COQ10A, MEIS1, MS4A14, H6PD, ESRP1, DYNC1LI2, SZRD1, KSR2, BAIAP2, TSPAN18, SPOP, LEP, ICOSLG, TBC1D22A, SAMD12, UCP3, PTPRQ, LRCH1, PPARGC1B, SLAMF9, CALHM2, CHRNA4, TMPRSS3, RAB1B, CCBE1, PHLPP1, ITGA9, ABHD17A, SNX17, MSL1, CHST11, DLG2, EARS2, EFNA4, CIMIP1, AP2A1, P4HA3, FBXW8, PPP2R5B, VANGL1, CACNG8, RIMS3, NCOR2, CREBRF, THBS1, STAMBP, TMEM167A, UBE2G2, ORMDL3, SRSF10, PRRT4, RANGAP1, CBX7, ATOH8, PCDH12, NUAK1, PNMA8B, PRKAR1B, BAIAP2L2, LRRC4B, SLC7A1, WDR55, AP1M1, ZC3H12B, SLC35E4, ARRB1, KMT5A, SHISA7, MRRF, MACC1, KRT32, GAS7, COL26A1, PML, HEPN1, LMF2, CYLD, MBD6, PDCD11, PPARA, THAP11, ZNF513, TMEFF2, ANKRD13B, CASK, PIM1, KHNYN, FBLN7, PADI3, GIMAP8, ZNF609, SYN3, SSH2, CYRIB, LAMC3, NEUROD2, RARG, ID1, PTPN7, TMCC3, CLEC19A, ARHGAP40, GPR20, DUSP5, DOHH, MYSM1, TMPRSS2, TTLL3, LZTS1, ARID3A, CAMK2A, SARM1, ZNF605, ARHGEF37, GZMM, FGF11, ERBB2, COG6, RIC8B, CRTC1, PLEKHA8, GRIK3, SLC10A7, SEC61A1, PLCG1, TBKBP1, TBC1D16, KCNJ5, PLXNA3, NACC1, HHLA1, FAM78B, DAGLA, SPNS2, TLE2, NBEA, TNF, MLLT6, CNN2, CNR1, ELN, HINFP, INSL3, ZNF442, GTF2I, IQCH, XYLT2, UBL3, SSR3, KDELR1, NOTCH2, ABI2, BCAP29, TMEM178B, NOX5
Column: Table1.XLSX-miR-331-3p_Target-Unnamed_4
Caption: Click here for additional data file

Genes (1328): ACTB, UBE2A, KCNK2, TET3, AUH, NANOS1, HIP1, GIT2, INO80, PSG6, PLPPR1, CEACAM8, GPR26, NR3C2, TOGARAM1, CARD10, ZNF736, ZNF217, MOSMO, SIVA1, PCDHA13, RUFY3, ANO1, IDNK, P3R3URF-PIK3R3, HBP1, GNA12, SMOC2, SEC61A2, PPP6R2, MBD6, SLC14A1, MTMR6, WDR33, DBT, ADNP, OSBPL6, ATP6V1C1, WNK3, PDIK1L, PCDH7, MED26, TP53INP1, LCLAT1, MAPKAP1, ASB7, FOXD4, DAG1, PCDHA4, FBXO16, LRRTM2, CD244, MXD1, SOCS6, STEAP2, SEMA6D, MAP3K12, ATPAF1, WDR20, SNX18, PATL1, ALG13, ABCC9, GPR153, PIK3CA, SERINC3, ZNF716, GRM1, TAB3, SLC9A1, CPD, ANKIB1, C10orf71, AK4, ANKRD60, ASXL2, ADAMTS15, PSG1, CDC37L1, DESI2, TXLNG, SLC9A6, PTCHD4, PLXNA4, SLC26A7, EDARADD, CNGA3, C5, MAP2K3, FAM222B, USP12, PHIP, YTHDF2, ATP2B2, GOLGA6C, SHTN1, ACSL1, SYNM, RTN4RL1, PHLDA3, PCDH15, CDKL5, REEP3, RHEBL1, VAMP3, CD55, PTEN, TBK1, WNT10A, SOX6, ABCA5, FRMD4A, SYT1, RFX1, ANTXR1, CBFB, HPRT1, VANGL1, NAPB, DYNC1LI2, BMPR2, EVC2, MED13L, ATXN7L1, GFPT1, RFX4, BCAT1, LY75, NPAS2, COX8C, PSG2, KAT14, WNT7B, PDCD1LG2, ARIH2, CNOT4, NEK7, SOX4, MECP2, AGO1, DLX1, KRTAP3-1, LDLR, TRPM8, VAPB, PCDHA7, BNIP5, ARMC8, TBC1D25, IL26, PRKX, KRTAP26-1, MAPK8, TMEM117, HOMER1, SLC25A6, EBF2, KLHL15, ALG1, PLAA, ARHGAP11A, SCN4B, EPG5, ST3GAL5, PITPNM2, ATP12A, HEMK2, PTGER2, BUB1B-PAK6, UBE2D2, ZBTB46, MID1IP1, ZMAT3, ABCA1, NMBR, EYA4, ATP6V0E1, NDFIP1, ALS2CL, MFF, TLN2, ANXA7, MBD2, KCNC4, CEP350, TTC9, SH3D19, MTF1, VAMP1, STARD8, AGPAT3, RAPGEF4, IFNW1, SCN8A, MAP3K20, GRSF1, GOLGA6B, PROX1, CALD1, NACC2, GRB10, HDLBP, B3GALNT2, PLXNC1, KIT, HNRNPD, MON2, MTCL1, CAB39, CLIP1, SLC26A2, UBXN2B, MOG, KCNK10, EIF4G2, LGALSL, LMLN, SIN3B, CHEK1, TMEFF2, CNOT7, SEC22B, PFKM, SPEN, CHIC1, MMP13, SDC1, HSPBAP1, CCNT2, RAB34, WDFY3, ZNF516, ZNF772, GSC, CCDC88A, PLCB1, BRWD1, PMEPA1, BRD10, HNRNPA1, IGF2R, TMBIM6, REEP1, C11orf96, PHF12, RAB18, ITGA6, PCLAF, MDM4, PPARA, RALGPS1, ZBTB11, CD84, RANBP17, EIF1AX, ADGRL2, GABARAPL1, LIN28B, CCSER2, TNFRSF1B, ELK3, B4GALT5, ZIC5, NPTN, TNFRSF11A, EXOC6B, LNPEP, SIX4, VPS26C, ZPLD1, NAPEPLD, EIF4A2, SAMTOR, CCM2, TXK, NBEAL2, SLMAP, SNX31, HIPK2, PRRG4, MN1, HNRNPUL1, BBX, S100PBP, GOLGA6D, ABCD3, CYB561D1, SPIRE1, SLC48A1, GSKIP, ACBD5, SLC24A3, PPP1R12A, CAMSAP1, ARID4B, HIPK3, SMCHD1, SPTY2D1, HNRNPA1L2, FBXW10B, DHRS3, TENT2, SMARCA2, DDX3Y, FIBIN, YIPF6, AQP4, SOCS1, MLYCD, RNF216, GTF2H1, YY1, C3orf70, PRDM1, SYN1, RAB1A, PRUNE2, MREG, SNX27, SAMD4A, POU3F2, BTBD7, LBH, CCNA2, ATXN10, POU4F1, TNKS, CISD3, TSHZ3, MYH11, RABGAP1, ZNF521, PPP2R5E, CNIH4, ANKRD10, QKI, ERCC4, NEXMIF, FAM234A, GET3, EVI5L, DUT, PRKACB, ANGPT2, MAVS, SECISBP2L, DICER1, CHP1, STK35, SLC35F1, SLC31A2, LDAF1, PCDHAC2, PFN2, RAD23B, FBXO48, KCNT2, CSPP1, PLPP5, CTCF, ZNF678, ZC3HAV1L, SCN2A, BTG1, MACO1, VPS35, RBCK1, PALLD, EPC2, CHD2, KAZN, CASP8, WDR44, DGKG, PDGFD, TESK2, SRA1, MTCL2, CD164, ANKRD42, IMPDH1, CAMTA1, ARAP2, TOR1B, PDE1C, TAF4B, BICC1, SETDB2-PHF11, TIPARP, USP33, EPN2, SACK1F, PCDHA2, RORA, FKBP15, INO80D, NCOA4, RCOR3, BCAR3, PCDHA11, NCKIPSD, ST7, RAP1B, DOK6, MALT1, CNOT6L, PACS1, KLF7, SACK1D, PHAF1, AGO4, EML1, WDR1, FASTK, DNAJB1, FNDC3A, EFNB2, MPHOSPH9, BARD1, MDFIC, MMP7, WRNIP1, PCDHA8, SEL1L3, MTMR12, MRTFB, TNFAIP3, RBM20, TGFBR3, BNIP2, ITPKB, PEX5L, GIGYF1, DNAAF9, SOCS5, SGMS2, ZMYM2, CYSTM1, ZDHHC7, MAGI2, PARP8, FMC1, ABR, RAI2, CEP170, DIPK1A, ICA1L, FLCN, KALRN, GABBR1, KIF1B, RASEF, ADD3, BTAF1, CR2, CALM1, SRGAP2B, KATNAL1, SGK1, TMEM245, LETM2, THBS1, RBBP8, FOXD4L1, GMNC, KLF2, EPGN, ZNF711, TSPOAP1, UCP3, BLOC1S2, HBS1L, RAP2B, TMEM63B, SMURF1, RERE, IGFBP3, CEBPG, TK2, DDHD1, SEC11A, OTUD1, CREB3L2, ITPRIPL2, VPS37B, CEP55, CDC23, RAB21, PPP2R5A, ARHGAP21, PSAP, GTF2A1, NFATC2, CASTOR2, RAB23, EEIG1, BAMBI, CNR1, PSG9, ENC1, SIK3, UBL3, SLITRK4, PDE3B, STK26, ZBTB39, PTBP3, SEC22A, ABCB7, NRBP1, RBMS1, PIGA, PLS1, PHAX, GNB1, KPNA6, PIGS, CD96, FBXO32, NIPA1, CDHR1, ATF7IP2, NIBAN3, SPOCK1, RACGAP1, MTMR10, SV2C, POSTN, RAPGEF2, GRIN2A, PTCD3, MEDAG, RAPH1, ATXN7, NALF1, DNAJC16, LRRK1, CGGBP1, GPBP1, TIAM1, TCIM, MEX3C, IL15, NFIA, TEK, RNF11, PRICKLE2, ZNF445, DPYSL5, PCLO, PGM2L1, ADCY1, AMMECR1L, CNPY3, G3BP2, JAZF1, RAB33B, CCNL1, SH3RF3, MYO9B, SEPTIN7, CSF2RB, STX16, CACUL1, NUP54, CLOCK, MPRIP, CAPRIN2, PDE5A, GATAD2B, STK39, TRIM23, RNF44, ZNF684, ATG4D, PCGF5, CCDC186, GRK6, PPP1R13L, DYNC1LI1, ADSS2, PCDHA6, MEMO1, KCNJ2, AKAP7, ASAP2, RUNX2, HIC1, EBF3, GULP1, TRAK2, NOL4, PI15, RASL12, NAP1L2, GUCD1, ALG2, CBY1, FN3KRP, EIF4E2, SRSF6, BCL3, CCDC47, CBX6, FAM114A1, GPR39, SH3KBP1, WEE1, ENPP5, MACIR, SPTSSB, CNDP2, RGPD1, ADIPOR2, ATXN1L, FAM161A, PI4KA, TSC1, SKIDA1, WBP2, SLC30A4, GNAQ, CPXM2, RAB5B, CASTOR1, FOXL2NB, MSMO1, MBNL2, FIGNL2, GTPBP10, ITGA2, DLC1, EDNRB, MFHAS1, NMT2, ZNF518A, SF3B3, GALNT1, STOX2, PON2, CCDC126, NEUROD1, NHS, SEL1L, CBX1, SULF1, IREB2, FOXF2, ELL2, MLLT6, IGF1, PCDHA3, PPP6R1, MYCL, RUNX1T1, NFIB, DMXL2, TNIP1, LSM12, MSI2, EOGT, RCOR1, KBTBD8, CLIP4, IFI44L, RB1CC1, PARPBP, CUL5, MED13, HEG1, SLC37A1, SLC11A2, SYT6, CAB39L, GABRR1, MLEC, LONRF1, RALA, WDR35, TMEM59, SAR1A, SLC34A1, NAT1, NAV3, CREBRF, EPHX4, TNC, BMP6, PSD, FAM43A, ARC, AKAP1, F3, DCAF8, ATP10A, ABHD17C, NME7, SAR1B, TMEM250, SLC25A21, HOXA9, SPATA2, GUCY1A1, UBE2D3, ITGB8, SIPA1L1, CAND1, ZFAND5, ERBB3, CLTC, PDE4A, ZBTB20, DOCK10, TUB, KCNC2, MAP4K3, FUT9, WWP1, MPP7, C2CD5, TGOLN2, UHMK1, RIMKLA, PDPR, ZMYND11, MEF2A, KSR2, NCBP2, MED12L, MINK1, GGA1, CC2D1A, GZMK, ZZZ3, ARHGAP12, NPAS3, ZFP91, BRWD3, ARFGEF1, COQ10B, BCL2L11, KRTAP19-3, PTK2B, WAC, LPP, UBN2, PSMF1, MFN1, FHIP1A, SBF2, RNF167, DOCK5, DCP2, VPS37A, ANGEL2, KLHL11, EXOC5, KDM2A, AAK1, ELK4, IFT81, MAPK1, CHD5, MBNL3, RRAGD, SKIL, PIANP, DTNA, ADCY9, CGN, CBLN2, FAM168A, ATAD1, SATB1, NAT16, KRTAP2-3, ESYT1, HSPA2, POGZ, CFL2, NDNF, CDC42BPA, FHL5, PCDHA10, GDAP1, ACTN1, SRGAP2C, IL1RAP, RAP1A, R3HDM2, DDX6, MPPED2, ROR1, ITCH, RAB13, PRRT3, TMEM9B, DSCAM, PHF14, LRP12, SCAI, MAML1, PTPRD, SMAD4, RO60, TNPO2, SOCS3, ID2, SLC17A6, ADRM1, CCND2, NTRK2, MATN3, ZBTB4, SPRED2, ABHD5, RAD51D, TRIM2, ATRX, ZNF804A, AEBP2, ZFPM2, TBR1, NUFIP2, WBP4, DCBLD2, C2orf15, SCUBE3, NAALADL2, NME4, LONRF3, MB21D2, BCL7A, OCRL, ATL2, DENND1A, INF2, SLC6A8, NRK, STAM2, KLF10, DENND4C, KICS2, PIK3IP1, SMG1, SAMD8, EYA1, MECOM, PTPN21, AGFG1, FAM177B, BTF3L4, MRPL19, INHBB, PCDHA12, TMEM45A, SLC35D1, LRP2, SESN3, IFITM10, LDAH, SNX3, SPHK2, TENT5B, MIGA2, PLEKHM3, SV2A, EHBP1, CCDC6, METTL15, CYLD, SIGLEC8, TMEM64, PNP, RAF1, LEMD3, ERI1, NRP2, POLI, PTGES3, NLK, CLCN6, KLF13, PATE2, SLC9A2, S1PR1, BNC2, ARFIP1, TGIF1, IVNS1ABP, AQP5, SLC6A6, CPEB1, MMGT1, SLC38A2, MBD4, ANKRD29, KIAA1217, OSBPL11, RIN2, TMEM196, KLHL3, IGSF3, KDM6A, VGLL3, RAN, CXCL12, GLRA3, NPEPL1, SERPINB12, SEMA4C, FAM20B, PGR, DENND1B, DNAL1, CDH11, EPC1, MAP3K1, RNF38, PPTC7, SLC2A13, RNF19A, NR4A3, STRN3, AP1G1, KLHL28, ELMOD2, COA1, EPHB3, E2F8, ZNF800, TM9SF3, IL17RD, MYLIP, PRKAR2A, GOLGA6A, ZNF468, CA8, GPCPD1, CASP2, PPP6R3, RBFOX2, WDR26, CASP10, CSMD1, CLIC4, CAST, RTN1, CLVS2, KIAA2013, SCN1B, PLCL2, GJA1, PPP1R15B, PABPC4L, MAP3K2, SHISA6, PHF13, RASGEF1A, RELCH, PHF20, PRC1, LRIG1, LLGL2, SHCBP1, RAD51B, ADCY7, USP6, ZNF385B, CNTFR, PIK3CB, SYT2, BLCAP, HS3ST5, USP37, LMX1B, RNF111, PPHLN1, MINDY2, EREG, EPS15, SLC16A7, RICTOR, RAP2C, GAREM1, ARFGEF3, OTUD7B, PITX1, MCTP1, RAB14, ROBO2, FXR1, SP100, KLHL42, BDKRB2, NSUN5, CYP2U1, KLHL20, SYT11, CCDC33, VCPIP1, PCDHA5, PHLPP2, MACF1, CPEB3, NFIC, TMEM273, ACADSB, TPGS2, SUZ12, HCFC2, L3MBTL3, FRAS1, PDE7B, PCARE, FUT2, KCNE4, ATP11A, ARRDC3, PCDHAC1, SUB1, TKTL2, HERC4, KRAS, KCNQ5, MID1, PLXDC2, APPL1, FKRP, RHOB, VCF1, PAK6, ACSL4, MOB1B, SLC12A7, AGPAT5, LIMCH1, SMOC1, IL6ST, FLNC, MAB21L2, JRKL, CHST1, KLHL17, PXDN, NF1, LRRC8B, VPS4B, TNRC6B, RGP1, PLEKHH1, KCNK17, FAT3, CACNA1C, MAPK14, BEND3, CEP104, TAOK1, MAP1B, ATG14, ITSN1, AFTPH, PIKFYVE, IQCH, VTI1A, TNFRSF12A, FYRD1, MTRR, ACOX3, UBR1, FRS2, GPR180, STAT2, SLC6A11, LRIG3, FLT1, PKNOX1, DENND6A, XYLT1, TMEM47, GINS1, CS, NCALD, FOXP1, NPY2R, DLX3, TGFBR2, PCDHA9, ZFYVE9, PCDHA1, ZNF644, WNK1, ETV5, DCUN1D3, ZC3H12B, SLC30A7, BPTF, RASSF2, STK38, RBMS3, FBXO8, HNRNPUL2, TSPAN12, TLCD5, PPFIA2, RNF217, STIMATE, LIN52, ST8SIA3, RNF145, ZNF831, PFN1, SNTG1, ZRANB2, SMAD5, RUNX3, CNKSR2, ZNF827, REST, RPL27A, SLC26A4, ARL8A, DUSP7, HOXD1, MTF2, CUL3, UNC13A, HMGB1, GAD2, DLG5, INSIG1, THSD7A, TGFBRAP1, WBP1L, FAM76B, CSF1, TAF4, PCDH10, ARPP19, SCN9A, NECTIN3, KIF13A, CLHC1, FBXO28, ZFYVE26, C2orf42, ATG5, CCPG1, SNIP1, PTPRG, FBXL20, DNAJB14, ATXN1, ATP6V1B2, RAB2B, DSEL, ZNF609, SAXO6, SLC35E4, LRP2BP, LMNTD1, EMX2, ARHGAP1, TIA1, ARL8B, DOCK4, SERPINE1, ZBTB18, MFSD6, SNPH, SPRYD3, KPNA3, FOXP2, JADE1, WDR45B, CDK19, PNRC1, FAM167A, SNX17, ZNF469, STS, RAB8B, ZDHHC18, MIER1, DNAJC27, BCO1, RPS6KA6, ERBB4, TRIM33, ESR1, TGM2, CNOT6, HNRNPF, ATP2C1, ARSD, BEND4, SFMBT1, NDUFB2, EMC7, CRACD, MYO5B, CAMSAP2, ANKRD13C, PHTF2, TNRC6C, RFTN1, RSPO3, CBLB, MKRN1, MS4A10, SLC49A4, ADRB1, ST8SIA4, ZER1, FRZB, MAPK10, SLC4A7, ING2, SCN3A, GRAMD1B, ARRDC4, MCPH1, KCNA4, DBN1, ZNRF3, SHANK2, MMAB, SYNPO2, USP8, ABCC3, PHF11, PYGB, TRPC3, ZNF367, HS3ST1, VSTM2B, RGL1, PIK3R3, CDS1, MYOT, TGM3, ADAM12, KHDC4, RPS6KA5, NBEA, ARHGEF26, DKK3, ELOVL5, FUT4, DIP2C, CIMIP6, FBXW11, HECW2, ZNF320, DOCK3, JAKMIP1, TXLNA, LIN9, SOX5, TFCP2L1, FMR1, PRR5L, ATF2, WASL, SWSAP1, CASZ1, SOS2, BACE1, DSE, NDFIP2, PSG11, NFYA, ZNF680, EEA1, ZNF718, CREBL2, G0S2, HIPK1, ZBTB10, C5orf24, MAPK6, QTMAN, NEUROG1, CCND1, GNRH1, DDX3X, MYCN, TENT5A, FZD6, USP13, ITPR1, SYBU, PYGO2, SMCR8, SHANK1, RNF208, KCNH1, WNT3, DNAI1, PLAG1, ATG16L1, SIRT5, JARID2, ZDHHC23, NCKAP5, KIF3A, DNAJA2, MICAL2, CUX1, ZNF721, SLC27A1, PLEKHF2, GPR137B, VGLL4, TMEM267, STX18, AFF1, BAG5, TBC1D8, RPS6KA2, HYCC2, MGAT5, PRKAA1, ZBTB14, STK32B, TLR5, ULK2, BMP3
Column: Table1.XLSX-miR-19b_Target-Unnamed_4
Caption: Click here for additional data file

Paper: PMC9895092 (part 1 of 2)
